Paper: PMC11152977
Gene lists read by software from the paper's tables and supplementary files (Rummagene). Names were converted to human gene symbols, whatever the organism studied; row order is not kept.

Column: mmc1.docx-1-Gene_name
Genes (15): FASN, SLC7A11, CD36, MT-CO1, DHODH, UQCRC2, SDHB, FABP1, CPT1A, GCH1, CPT2, SLC27A4, GPX4, NDUFB8, ACTB

Column: mmc1.docx-2-1
Genes (16): OPA1, P2RY1, OAS3, NUDT5, P2RY11, ADSL, ABCB6, ABCA7, PPA1, OGG1, ABCA4, ABCA3, ABCA1, ACTB, ABCB1, CCNH

Column: mmc1.docx-2-2
Genes (16): CHRM1, CDK7, CNP, CFTR, PRDX1, PRDX3, CHRM3, PPP2R5A, PPP2R3A, PTPA, CMPK1, PRDX2, PPP2R5C, GAPDH, CHRM2, CDC42

Column: mmc1.docx-2-3
Genes (16): TALDO1, TAP1, SULT2A1, TBP, SULT1E1, CYBA, CTPS1, EIF2S1, EIF2S3, ENPP1, EIF2S2, TAP2, ENTPD1, TAF9, HPRT1, CTPS2

Column: mmc1.docx-2-4
Genes (15): FHIT, TK1, TOP2A, FMO1, ENTPD5, TKT, TOP1, GNA13, ERCC3, G6PD, TK2, TPI1, TOP2B, ERCC2, GNAI1

Column: mmc1.docx-2-5
Genes (15): IMPDH1, IDH3A, HTR3A, IDH1, IMPDH2, UGDH, GFUS, UMPS, TRRAP, IFNG, TYMS, UCK2, IL10, UPP1, IDE

Column: mmc1.docx-2-6
Genes (15): PPAT, WRN, TGFB1, NTHL1, ITPA, LDHB, TRIM23, XDH, KIF1B, KAT5, PTH, VCP, INS, KRAS, NUDT1
